Paper: PMC2907132
Gene lists read by software from the paper's tables and supplementary files (Rummagene). Names were converted to human gene symbols, whatever the organism studied; row order is not kept.

Column: v1.xml-Table_3-Gene
Genes (5): ADRA2A FTO ADRA2C ADRB3 GNB3
